Paper: PMC6586838
Gene lists read by software from the paper's tables and supplementary files (Rummagene). Names were converted to human gene symbols, whatever the organism studied; row order is not kept.

Column: 41598_2019_43793_MOESM2_ESM.xlsx-let-7a-5p-Correlation_table_1_Significant_p_0_05_Spearman_rank_order_correlation_between_let-7a-5p_and_mRNA_targets_predicted_by_at_least_two_algorithms
Caption: a miRNA of interest varied greatly between the miRNAs (Supplementary File II, Correlation Tables **1**)  Supplementary data
Genes (355): PEX11B, ZNF689, PEX14, TRAF5, ZNF451, TRAPPC2, VAV3, LRRFIP1, NCOA3, CACNA1I, ZFYVE16, DOCK3, CDC14A, WDFY3, ATP6V1B2, UBXN4, IL18R1, ILF3, SLC10A7, KLF9, SYT11, KCNJ2, BCCIP, EGLN2, ZZZ3, GLT8D1, MAPRE1, CNOT4, DOK3, RALY, PIGA, ISLR, IRS2, SMAP2, ATPAF1, RALGPS1, ASXL1, MLLT10, FOXRED1, CCNY, CTDSPL2, CHD9, WDR73, RUFY3, TRIM32, SLC31A2, PPP3CA, DICER1, PCNX1, PLSCR3, CASP3, AK2, FNDC3B, NCOA1, ZNF417, PAXIP1, FBXL12, FNIP1, HK2, GSPT1, MXD1, YAF2, ST6GAL1, DEPDC5, AP3M2, FGR, ARPP19, MEFV, TRIB2, ZC3HAV1, CD59, CCR7, CDC26, GDAP2, CALU, APH1A, SLC35A2, SNX1, MYC, APPBP2, DUSP16, ATP8B4, QKI, SNAP23, RBM12B, MAP3K3, ZNF248, TTL, ZBTB34, SLC37A4, SUPT4H1, ANAPC13, PFAS, NCLN, PBX3, AP1S1, DIP2A, SHROOM4, BRWD1, PLAUR, ATG10, INO80D, IGF2BP1, TMEM69, SLC2A8, AVEN, ANKRD28, TOB2, APBB3, IFFO1, SNN, UGCG, GMIP, GOLGA7, TMEM138, LTA4H, CEMIP2, KIF1B, TRIM68, ECHDC2, DAPK2, ARL5A, SULF2, CLINT1, RBMS1, HNRNPC, SRGN, PAG1, AP4E1, MRI1, FOXP1, RPP14, CHST12, REC8, SLC35B4, SNX30, UBN2, SECISBP2L, CMTM6, AKAP8, RNFT1, ADGRG5, GALC, EVI2B, DPP3, AFF4, CNOT6L, SNX11, SLC13A3, SERF2, ACSS2, NR2C1, GFOD1, ACP1, PIGN, EPB41, NNT, SLC31A1, PHACTR2, ASAP1, ARHGDIA, IL11RA, ACADVL, FKBP3, VDAC1, LPGAT1, RNF213, PPP1R15B, AGO4, ARMC8, KMT2E, NPEPL1, TMOD2, ATP6V1F, SNX6, ANKRA2, ITSN1, WDR48, PFKFB3, ARL6IP6, CHD7, TRIB1, DLGAP4, RPS6KA4, ZNF577, ZNF557, CDKN1B, KPNA4, ZFP36L1, TPK1, TRAK1, OSBPL9, SAP30L, CERS2, RNF7, DUSP6, TUSC2, KLHL6, MOSPD3, RAB11FIP2, DUSP11, MARCKSL1, CYRIB, TMEM60, MON2, CDK6, YTHDF3, CLCC1, UBAP2L, PPFIA1, SON, RTCA, CD300LF, SVIL, FRS3, ZFX, RNMT, CCDC93, ZNF823, MGAT3, PDE7A, RNF20, VMA12, MED8, PATJ, TRIM41, NIPA1, GLIPR2, SLC25A40, SMC3, PDCD11, ACTR10, ERMN, YPEL2, CBLL1, OSM, MIER1, NPHP3, MED28, TGOLN2, IL10RB, TLN1, IRAK2, CALCOCO2, CAPN7, LACTB, PPP3R1, HNRNPDL, ZSWIM4, NUDT15, RNASEH2B, ACTL6A, AMMECR1L, PURB, FXYD5, DENND6A, DENND11, GIMAP6, MTMR3, ICOS, SYNJ2BP, ZNF792, WDR37, RNF38, MMGT1, PRKAB2, CTNS, DMTF1, GDPD1, ALDOC, MIF4GD, KLHDC8B, CYTH3, DYRK2, ADIPOR2, LEPROTL1, DDX46, ZNF655, TP53, TRABD, RALGPS2, MCU, ACVR1B, GTF2IRD2B, HMGA1, CCDC86, UROS, B4GALT7, BTF3L4, DDX19B, CLEC12A, ANKFY1, ZNF322, CYB561D1, TSPAN18, ATP6V1C1, AP2S1, AMMECR1, PTGR2, KCNK6, PLP1, ARID3B, ZDHHC16, STX3, PDE12, UFM1, DCUN1D3, UBE2Q1, STN1, FBXO22, ZNF672, PKN2, SUOX, CEACAM1, PGRMC1, CAMK2G, BLOC1S6, SLC12A9, PCNX3, PYGO2, CCNT2, PIK3IP1, SDCBP, CPA3, NEMP1, SLC7A6, CHD4, BTN2A1, PCTP, DGAT2, MEGF9, CAP1, DUSP1, RAMAC, RAB40C, GIPC1, ADSL, CALN1, RFWD3, TMBIM4, IL10, ATP1B3, EEF2K, CRTAP, PLEKHG4, ALDH3A2, LRIG1, C1RL, ERGIC1, CTSW, UBA52, COIL, ATOSB, ITK, SEMA4F

Column: 41598_2019_43793_MOESM2_ESM.xlsx-miR-184-Correlation_table_10_Significant_p_0_05_Spearman_rank_order_correlation_between_hsa-miR-184_and_mRNA_targets_predicted_by_at_least_two_algorithms
Caption: a miRNA of interest varied greatly between the miRNAs (Supplementary File II, Correlation Tables **1**)  Supplementary data
Genes (30): KCTD13, CTBP1, CCDC69, ARHGAP24, COX6B1, BCL2L1, ENSA, FOSB, SLC6A8, GGPS1, TNS1, AKR1C3, AP2M1, BTNL8, CES2, NT5C3A, CDIPT, SNAPC3, CARM1, POLL, MTAP, GRK6, BRD4, CHMP4B, ZFP3, PLEKHA1, GDPD5, WDTC1, MLEC, DNAJA3
